Paper: PMC12819586
Gene lists read by software from the paper's tables and supplementary files (Rummagene). Names were converted to human gene symbols, whatever the organism studied; row order is not kept.

Column: fimmu-16-1706045.nxml-Table_4-Variables
Genes (9): IL10, IL17A, IL17F, IL2, IL22, IL4, IL5, IL6, OCA2
